Paper: PMC7808690
Source: Rummagene, which extracts columns of genes from supplementary tables. Genes are given as human symbols even where the study used another organism, and not in the table's order.

Column: pgen.1009302.s014.xlsx-S5_Table-Unnamed_8
Caption: from the same bulk sample, even if they were coming from the same donor (**S5 Table**)  The somatic mutation list for whole exome sequenced bulk tissues.(XLSX)  Click here for additional data file
Genes (2474): SLC25A12 GOLGA6D MXRA5 REXO1 IRF5 CASR PLCH1 IRF2BP1 SLC39A4 CCDC136 TOPAZ1 SLC50A1 CSF1R CACNA1F CTSC ADARB2 DNAH8 PHKG2 CDK12 MC3R CNGB1 CDC23 ABCA4 GPAM UNKL TMEFF2 UBR4 ABCB1 CSRP1 SOWAHB RTCB MAP3K21 EIF4G2 VAC14 TCOF1 MCOLN1 GRTP1 SEMA4A C16orf78 EPOR LAMA1 SIX5 RASA2 OR5B17 SOX17 TBC1D28 TMC8 SLC22A3 CLEC18B CABLES1 MCM10 KLHL4 USP37 FGD2 WNT7A CDHR1 UFD1 ODC1 SOWAHA ABCC2 DDIT4L ASXL1 LMO2 RAD51B MACF1 PTGER3 PTPN23 CDC42 SFMBT2 LRIG1 ATG9B TTK ENTPD4 SNRPA HLCS LCTL HUS1B SCN1A LMO7 ECRG4 WNK2 DERA MGAT4A ZZEF1 FMR1 F5 KHNYN TMCC2 SPATA31G1 FOXD4 EPM2A ZNF514 ZNF286A CASP10 TSGA10IP CPXM2 PRKCB LVRN PLXNC1 SDK1 ATG2B KRTAP10-1 HMCN2 OFD1 PTPRH NPSR1 MEF2C CTBP1 NME4 PRCP RPL28 APP CYP2A6 ZNF23 IL12RB1 GBP7 LHFPL1 FHOD3 DMXL1 EIF4A2 AMZ2 HS6ST1 OBSL1 PLXNA1 ARL8A CIBAR2 LILRB2 BMP7 GOLGA6A TGIF1 WDR48 HIVEP2 PCDHA12 GALNT15 SLC9C1 ETAA1 LYNX1 ETF1 EPPK1 NT5M LMTK3 IQSEC3 CNBD2 DCHS1 WARS2 TAL1 LEMD2 HAO2 DFFB TSPAN15 STAT3 PCDHA9 FANCB YY1AP1 GABRA6 OR1A2 VEZT CSF2RB TPGS2 PDE4A DPAGT1 IGF2BP2 NADK2 POU3F3 PDYN CAPN15 ADAT1 CNTN1 FANK1 SPECC1L NUP88 FLT1 LRIG3 LRBA CELA3A PTPN21 ZNF721 SPIRE2 HNF4A KCNH6 NRK PACS2 PUM2 CRYBB3 C1QL3 SP5 MB TRIM51 PABIR2 PRAMEF11 NLRP3 OR51B6 SLC28A1 CIC PGGHG GAGE2B SH2B1 SLC5A3 PRSS1 CSPG4 OSCAR OR2T33 RTL10 VIRMA B3GALNT2 ITGAE RBM23 SSBP4 NBEAL1 ADGRB1 NLRP5 PAWR TRAPPC8 ENPP7 STARD8 KDM2B C1QTNF5 NOL4L SLC22A15 ZNF804A FAM110C ADGRG1 ATP8B3 DNAH17 TARS3 CROCC CFAP263 PDE3A LAMA3 TRHDE FOXN3 TNRC6A ITGA11 USP5 H2AC20 ABCA8 MICAL3 NUGGC IRX2 PRSS37 PDE1C CARD11 SBNO2 CYTL1 DGKG AP4B1 RAVER1 NOTCH2NLA CHRNA10 TBC1D9 XG SLC35E2B KCNQ3 GNAS LMOD2 FHIP1A GPR148 MUC5B SETDB1 PRKCI MAN1A1 MECP2 ABCA10 PLXNB2 RASGEF1A PLS1 STRN ZNF48 RGS6 TAF1L LIPF COG5 LRRC37A3 LINGO3 HAS3 ACOT4 AP1G2 CYP24A1 LARP1B POLR2J2 OR1S2 SFRP5 GLRX3 TRIM61 SLC25A14 PRRG1 GET4 PARP4 FBXL7 FCGR3A DCBLD2 RASSF8 EDIL3 NWD2 POM121 OR1L4 FMN1 CDH23 TIGD6 ARID1A SEL1L3 AKAP9 ZC3H11A LACTBL1 DYSF ATP10B HELZ KCNK13 SMPD1 TRIM49 PKHD1L1 DCLK1 SLC41A3 STEAP2 RFWD3 DHRS7 FOXP2 NR3C1 LEKR1 EMC3 SPHK1 EPHB3 CTAGE6 C11orf24 HOXA3 FXR1 AGAP2 ANTKMT ITGAL RAB11FIP4 SYNPO2 CFAP54 NAA35 PCDHB10 ANKRD22 GOLGA6L6 TOR1AIP2 TLL1 UNC13B ABCC1 ACACA C6orf62 CENPV KLHL11 CRISPLD1 ARK2C METTL2B SIMC1 ATP11B C18orf54 ATCAY ATP1A2 ACVR1 SLC12A5 PRDM10 RALGAPA1 TUBGCP4 SEPTIN6 DGKZ ZNF703 TMEM143 GOLGA8O WNK1 SSPN CAPG ZNF257 MST1 SYT16 UPK3BL2 ATG16L2 OR10H2 AHDC1 SLC9A5 B4GALNT4 CCSER1 USP7 PMPCA AGAP6 MGA PDZD2 CDC27 HGD XPO6 CFTR RAPGEF2 STON2 KLC1 INPP4A ABCC6 CABS1 DYNLT2 UBTD2 PRMT2 FLNB CREBZF IQSEC2 CPEB4 FAM86B1 ZKSCAN2 MS4A6A ABCB11 TCF7L1 BOC BZW1 SLC22A14 ATP11C CD93 CLMN CELSR2 ANKRD27 VCX CCDC175 GPBP1 VCF1 THAP12 SHTN1 KLHDC7B CEP164 KPNA4 ERVV-1 RADIL GDA CRTC1 FAM209A NIBAN2 PRRX2 ERCC4 KCNH7 METAP1 NEURL1B NEURL4 INPP5J IFITM3 KLF14 SERPINA1 PPP2R1B R3HDM2 INTS15 OSBP NTF4 FBH1 NFIA LTBP1 ILKAP MIP SI KRT85 EYA1 LPIN1 OR5M8 RPH3A TSHZ1 PSG1 SOS1 CMPK2 LGI1 KRTAP10-7 METTL3 VMA22 SETD1B FAM227A RCL1 FAM90A1 SPATA31C2 SNAP91 SLC5A2 ZNF526 GSE1 TEKTL1 APOBEC3C RUNDC3A MAX ARHGEF12 CNTNAP1 AAK1 FREM2 HGF RCBTB1 CACNA1A HSPA6 RTL9 EXOG MUC17 PALM2AKAP2 ANKRD34C DNAJC22 TBX5 C1orf174 NIPAL2 EPHA6 HAPLN1 PODN PDZD11 XRN1 PIR PRDM2 DMRT1 RLIM MED13 C2CD4A CDC42BPA GOLGA6L4 VPS29 TUBB2B HNRNPLL FITM1 ALDH7A1 ARHGAP18 RGL1 KLHL42 CYP2D6 ESD EIF4G1 ADAMTSL1 NPHP3 NPTN SEC14L3 NEK6 SATB1 ARAP3 ZFPM1 DBI SIGLEC9 CHURC1-FNTB RPRD2 FOXO3 CCDC122 PDGFRA NSUN7 NCKAP1L JAK2 PLEKHN1 PCSK5 DIP2C ITPRIPL1 CPNE5 GRM2 DEAF1 SNRNP35 CCDC116 MAPK7 DNMT3A WDR89 TOMM40 YAF2 SLC35A2 WDR87 PHLDB2 ERCC2 ICA1L SETD4 AGPAT4 UNC93A OR4K14 DCAF17 ADRA2B INTS14 C2CD3 FRG2B UNC79 LACTB2 COL6A5 LILRA1 PLEKHG6 PCDHB2 UBAP2L PCBP3 LMNA ZDHHC11 TBC1D1 ATXN2 ZSWIM9 MYT1L USH1C TUSC1 C4orf50 SPEG PDIA5 LRRC71 SIRPB1 L3HYPDH TTLL10 OR2L8 DIPK1A SPATA31A1 PREX2 BEND3 FRG1 MTFMT RTL4 CCDC177 RGPD2 CYP4F12 FAN1 SLC38A1 SNX20 TAF5L HELLS OR11H1 RFPL4AL1 RPA1 CRIP2 ZNF536 DENND4C SALL1 DACT2 TRA2B PCMTD1 ADAM21 DNASE1L2 DPY19L1 RGPD3 LSG1 ARMC8 FAM86B2 KLHL22 RUBCN SIGLEC1 AKR1C2 ANKAR SEMA4G SFTPA2 TOX3 LRRC1 CDCA5 SURF4 PPM1A SLC4A3 EPN2 UGT2B28 CLEC18C SYNJ1 R3HDM1 ZIC5 NFE2 NUP188 GRIA4 ANKRD13B DNAAF9 NPFFR1 PEMT SNRPD2 CLEC2A FOXD4L3 FABP7 MAP3K9 COBL COL19A1 KANK3 SNRPN HAPLN3 ABCA2 PCDHGA7 COL8A2 DSP SLC44A3 ARFGEF2 TUBA3D ANK2 PNPLA2 FUT5 VN1R4 KMT2B CPLX3 POLR3K SLC12A2 RPAIN OR8B4 MUC3A LMLN FOLR3 UGT8 RAD9A AHNAK UPF2 PGM1 PPP1R26 CIITA MAP7D1 DCP1B SF1 C14orf93 COLGALT1 MAN2A2 SUMF1 FHDC1 OR10G3 CDK17 ADAMTS7 TIMM44 PIGG SMARCC2 CGB3 CUBN NCF1 CARD14 DNAH12 LILRA4 PARVB CLIP3 CADM1 LILRB4 RIOX2 FIRRM PROM2 SNRPB2 ZNF267 LRP1B INF2 WDR37 DNM3 CDC5L PHLPP1 GP2 LACC1 PGLYRP2 ATXN3 SEPTIN9 NEFM ARHGAP39 LY9 USH2A GLRA1 ZNF574 PCDHGB7 CDC7 REG3A SRSF11 HMCN1 RALGPS2 OR2L3 TIGD5 ABLIM3 NOM1 MSH2 ABCA13 ULBP2 CFAP43 RYR1 GARRE1 FLCN PARP9 KMT2D RSBN1 OR11H2 GSTM5 CLCNKB IQCM PLEKHH2 SNX19 NOX4 ARHGAP23 PDGFA POTEI ICE2 PPDPF CELSR1 ADGRL4 MAP3K20 AMMECR1 TLE4 DMWD DCAF11 SMARCA4 GRIA3 DEF6 PURG GSTCD POM121L12 MACROH2A1 LTO1 MUC19 AGAP4 CUL1 ABCC12 PEG3 LY6D SEC14L4 VAV1 CALM1 SMG6 MTR OTOP2 LNX1 GARNL3 SLC9B1 RESF1 NEK2 CHD7 RAB3IL1 LILRA2 CMPK1 POGZ MYH3 DDX17 MYOM3 SORT1 NUP58 CDCA3 C10orf71 ST8SIA6 THOC5 ITGA6 BRWD1 CYB5R1 RBM46 ABCA3 UPK1A ZNF717 PPWD1 SLC38A9 TMEM234 WDR17 KCTD21 FSTL5 PHOX2B STRADB UNC13C DIPK1C GDF10 CUL4B CSGALNACT1 NTRK1 SCN4A DHRS4 TPTE2 ZDHHC3 GNAQ SHISA2 RUSC1 RHBDL3 KPNB1 SORCS3 BIRC6 FOXD4L5 DDX51 LAP3 CLTC OR8G5 METTL9 CFH DYRK4 LZTS3 RPAP1 SALL2 PMFBP1 ST8SIA1 F11 CENPI TMEM273 PLCL1 TEX15 GNG7 NBPF4 PCDHB3 CCDC7 LMX1A ZNF333 RBPJ ENTPD7 RBFOX3 GCKR RUFY3 RXFP1 ELFN1 AK2 SLC44A1 ESPNL SBF2 KCNJ15 CDK5RAP2 H3-3A WSCD2 CARD10 MYH6 UNC93B1 XPO1 DOCK1 CNRIP1 HERPUD1 AKAP8 SACK1E CENPF PRSS3 PRKRA WWTR1 TFPI2 COLGALT2 ABCA6 PHF20L1 GSTM2 AIG1 AFF4 WHRN OCLN CCNL2 PAPOLA GGTLC2 HIGD2A ADD1 CTAGE15 BDP1 FOXQ1 PDZK1 GM2A PTDSS1 SSH2 CFAP161 TMEM163 GABRB3 GAB4 GALR1 PABIR3 PSG3 PARS2 RBBP8NL SLC1A2 ANKRD36C ANKRD53 DGKH KRT38 EDRF1 ZFYVE19 BBS1 MYBBP1A IRF4 TAMALIN CTSS YJU2 ACAN GGA2 FAM187B SPATS2L LRRC32 RECQL4 KCNK2 CCNJ TDG STK24 PCDHB12 TCP1 KRT2 PDE4DIP WDR12 PAQR3 ARIH2 OR8H2 SH2D2A KCNC2 LMCD1 MUC2 TET2 WDR33 RNPEP SCN9A MYO5B GPR160 SEPTIN7 WRAP73 HMCES RYR3 TRIM17 UPK3BL1 VPS13D KIAA1549 PDLIM4 CYP4B1 TRIM28 NCOR2 PEX1 FOXD4L1 PDE7B CPT1A AMBN FRMD4A ELMO3 TMEM39A PCDH11X KRT6C RNF112 BTBD9 JADE3 C1orf232 SLC35F2 MS4A14 CEP72 EFCAB12 ZNF697 FCGR2A GFI1B ZFP62 OR1A1 TRPV2 GRIK3 CELSR3 ARHGEF25 AEBP1 FERMT1 UBAC2 CES2 CPEB1 PLEC ZSWIM5 ZNF302 TEP1 POGK KL POM121C KIAA0319 SERPINA12 BLVRB NCKAP1 NHSL3 ARHGEF3 FBXO3 DOK4 CREM HS3ST3A1 NDUFS2 ANKRD36 HARBI1 ARHGEF6 CNN3 ADA2 TSHZ2 PTPRZ1 LAMP2 CD109 KAT6B RBM5 NSUN5 CSDE1 LAS1L CEP152 LONP2 PLPPR3 SLC35G4 PPRC1 FBRSL1 HCN2 EXD1 TUT7 TTC27 TMPPE ZNF451 CARMIL2 MTCL3 MTCH2 ZNF354B RUNX1 PTPN2 SHPRH ESPL1 MRTFA DAZAP1 COL7A1 ARPIN SPDYE1 GPRC6A TBC1D3L KIF13B SLITRK1 NOTCH3 PIAS2 PAX2 GAPVD1 CNNM1 KREMEN1 IRX4 ATP6V1D KIF18B UBE2I TSLIG3B MYB SPATA16 ADGRL2 SERAC1 TAS2R31 KIF11 MINDY1 ALPP SLC39A14 KEL NUP133 ZNF516 MORN1 GFRA3 FKBP9 ZBTB3 SLC8A2 KIF14 PIKFYVE LAPTM4B STX16 PLD6 RXRA WWP1 ZNF471 PEX5L SLC4A10 TOP1 SMC1B IGF2 OPTN OR5K4 GLI2 EN1 CLIC5 AMPD2 NUBP2 NRBP1 MLLT3 CLSPN WDR13 FOXC1 AFF1 NADK GOLGA6L10 SLC26A1 PLEKHG3 AGO1 KRABD3 SHANK1 AKAP6 PSMD6 SENP5 BET1 PPP2R2B AGAP9 BEX3 PMM2 ZNF865 HIPK1 KCNG4 BCL9 TRIM67 POLG UTP25 SKOR2 DNAH14 ATP1A1 FFAR3 SCN5A UBE2W KCNQ4 CCP110 PBX1 TAF8 KMT2E SCYL3 SYN3 EFHC2 BRMS1 NMT1 CNTNAP4 SHE POTEF ENTPD8 NRXN3 MEX3D CLASRP TAS2R46 CYP2A13 CHST3 SRC SLC45A4 MARCHF1 INSC PROB1 DNAJC11 NSMAF OPA1 MAT1A ACVRL1 RALGAPA2 LIMK1 FAM181B DNAH5 SLC25A39 DSG4 TTBK1 H2BC12 SCAPER SAGE1 DNAH6 MBP TSEN2 XPOT HDAC9 BRAF TTC28 PLEKHM1 PRR7 ASB15 MKRN3 CXADR LPO ZNF716 ARVCF OGDH SLC22A6 SHROOM2 PYROXD1 PHLDB1 SYN1 PLEKHM3 POTEC FBN1 CAPN13 ADGRV1 UCK1 MAPKAP1 TPSD1 ALG13 UPK3B KASH5 LILRB3 MAMDC2 ANKS6 FAM120AOS ALAD CAMTA1 KRTAP9-1 RTN4RL1 SLX4 ZBTB38 TAF1B ALS2CL NPLOC4 CPS1 RASA4B TFAP2C ZBTB35 ITPK1 WASHC1 CDK16 MRRF PERP FMNL2 WDR49 TIE1 POP1 LIMD2 TRRAP STRN3 C6orf132 ZMAT4 CTBP2 NSUN6 BMERB1 GAD1 SLCO3A1 SLC14A2 HIPK2 DHX37 BAZ2A EFS CBLC GLDN PTPRU DOP1B THSD4 GFAP POTEE OTOF RNFT1 ROCK2 MYRFL ZNF92 DOCK11 MARK1 EPOP YIF1A KRTAP1-1 SERPINF2 HECA DACH2 NEB CHST15 DDX11 MORF4L1 PYURF KRT81 CD58 ZNF521 RIN2 OTOA ZMPSTE24 DHX15 STOML2 PCDHB7 PDILT MED12 KCNV1 ADGRG2 BTBD3 RPGRIP1 ELP6 HYAL3 POU2AF3 ANP32B RPP30 FOXG1 PTPRF SPTA1 DELE1 FBL UGT1A5 PLP1 HPS6 PHF8 CLASP1 JUP PTPN3 NOS1 ING3 WAS SETD1A PRR12 ANAPC1 CDH26 STARD9 TMEM185A CDHR2 SWI5 ITSN1 MYO3A CCDC110 GOLGA8J ZNF343 CTAGE9 TRAPPC9 FLRT2 OR6V1 PTPRCAP YY1 ME2 CCDC92B NYNRIN ENSA BBC3 ALPK2 N4BP3 MAGEA6 COX10 NEDD9 B3GNT8 CD44 NMRK1 RASSF5 ZNF469 CALML5 CCDC127 SLC8A1 ODAPH CRACDL ATMIN CR1 HUWE1 SEPTIN11 TCEAL3 ITIH3 SPMIP1 PABPC3 TMED9 GRM4 PNPLA8 AFDN PPP2R5D EPHA5 GPAT2 NR1I2 ZNF668 GRIK1 STYK1 BST1 OCRL ZBTB25 PEAK1 DSCAM GOLGA8N C2CD2L OR1N2 TMEM181 SLC35G5 PCDHA5 NYAP2 SEPHS2 OR5H15 ZNF628 FOXE3 ABHD6 AP1G1 CDV3 NF1 SLC24A1 WNK3 SLC9A8 NPAS4 RFNG FAM153A RAI1 TRMT5 ESPN HBP1 PPFIA2 ACIN1 RNLS GLG1 PCDHB5 ARRB2 ADAM22 GBF1 PLCH2 MCMDC2 TENT2 SEPTIN12 FBXL3 RBL1 OR2M7 GUCY1B1 KAT2B LANCL1 LMTK2 CLCN5 PAFAH1B1 KDM4C STEAP1 DOCK9 COBLL1 MCF2L2 DLGAP2 AR SEZ6L ACOT1 ARF6 PHIP RIPK1 USP47 TM9SF1 SIPA1L1 PLXNB3 KDM5C RNF175 NOS1AP CDH7 GNAO1 WBP4 PWWP3A MOV10L1 NUP85 DNASE1 MYG1 PCDHB11 MRGPRX1 KNTC1 CLINT1 FCGBP RBAK-RBAKDN IFFO2 DLGAP4 MAPK10 ATP2A2 SPTBN4 PCDHGB2 METTL4 RAET1L ZSCAN5B ERF FAAP20 GLS KRT37 TSG101 ADAMTS8 RBM20 GSAP ADAM12 RBSN CASKIN2 TCAIM SLC28A2 TG OAS3 AHCYL2 SPATA9 CRYBB1 ZNF98 DDX24 PARD6B NEDD4L MBIP SCUBE1 EZR TFAP2A ESRRA CGB7 FLI1 TTN ZNF750 NES DNAH7 PELI3 FARS2 OSBPL7 NPHP1 NPAS2 SAMD4B LPA TEPSIN LRRC8C LARP4B RCOR3 FAM194C RET BRCA1 CHODL ITGAV ATP8A1 TOMM34 COL15A1 SLC13A4 RTKN2 NLGN3 ZDHHC13 ITGA7 SPACA7 RPS9 ZNF519 LCORL NALCN LIPC FOXD4L6 RAB3GAP2 PJVK MPND KCNN1 RRP8 C4orf54 LARP4 DNAH9 SELE EPHA8 ARSL DOCK3 GSTM4 IFNA14 HTR1A GRIK5 EZH1 PTPRB BMP6 MSL3 TMEM177 UQCC4 JAG2 ZXDC MAP1A HNF4G KCNG3 SLFN13 GPHN SLC25A43 RASL12 GPR137C ERG PRMT2IP COLQ KDM7A FOXO6 DMGDH QSOX1 TFE3 CATSPERT EFR3A ABLIM1 QKI GOLGA8H DLC1 MEX3A RPL19 PKD1 MCM3AP USP13 PIK3R4 CAMKK1 CNTNAP3 UQCRFS1 TEF SBK1 CHRNA9 CDKL3 KCNK3 PROM1 TRAPPC10 CEP250 CSAD VPS13B GCNT2 CD53 NEO1 RANBP1 CFAP52 ZFPM2 HCRT HRCT1 PKD1L1 CYB5R3 DHX35 TMEM126B SELENOP MEAK7 TRIM62 SLC22A17 ARID1B RYK MAK FRG2 BCOR KIF6 LRP5 SAMD8 ASAP1 PDZRN3 ITGA2 MTNAP1 SLC6A14 DNAJB13 MAP3K10 PLAG1 PTPRJ ZNF219 LRRC8A GXYLT1 YBX1 CCDC85C RNF17 FANCC B2M AKAP8L PLEKHD1 SGCB EPHA7 TCF4 PPM1B TNFRSF18 PRAMEF12 GOLGA3 PPP1R9B SNAP47 PUS7L LRFN3 NUTM2B NOTCH2NLR XRN2 NAA40 VHL MED27 CD1A FAM47A ALG8 STAB1 SHANK3 RNF146 TBC1D17 LEPROT SEC23B HEATR5A DAB2IP RFX3 GRAMD1B OR1J1 ALOX12B ORC3 SYDE2 NIBAN1 CHD9 TCAF2 L3MBTL2 NOMO1 BICD2 TNFRSF19 OR4A47 LCA5 LRP2 IFNA10 PYCARD CIAO3 HERC2 PDE9A RBP3 CYREN OR6F1 REC8 FNBP1 PPCS SAMD5 LRRC20 DPF1 KRT83 ZNF462 PRKG1 NMT2 ZFTRAF1 DPYD MAPK3 WDR75 ASPH PCDHA6 DNAH10 BOD1L2 CPED1 TTLL4 CDH13 USP27X NUTM2A MEFV IFNGR2 MTAP SLC2A4 ZNF107 PTPN13 SCAMP4 CNOT4 EP400 PCDHB9 EIF3A COL5A1 HERC3 NUTM2G NAA10 NTRK2 TMC1 USH1G ADAM2 FBXW10B LAIR1 ALG1L2 GAB3 SELPLG REEP4 ZNF76 ZNF292 ARSJ TBC1D12 CTR9 RBM43 CRACD CELA2A ZFHX4 PLD2 WTIP REDIC1 ASCC3 NABP2 SOBP KRTAP4-6 DIPK2B ARID3A UMOD KIAA1217 RAB26 ATRN CTXN2 AOC2 RALGPS1 EEF1A1 TEC STRBP ERLEC1 CR2 AASS USP31 IQSEC1 RNF128 ERO1A MGAT2 LCOR LILRB1 MUC6 ZNF276 SMOX PSG5 DNAI2 UNC80 FHL2 IL40 MYL4 C6 CTTNBP2NL GABPB2 KIR3DL1 FOXA2 MYPOP TAF4 CPLANE1 DENND6B FAM149A PIGO TMED7 HES7 CLDND1 KCNA10 EDC4 CLPTM1L RAB40AL EXO5 FBLN2 OR10G9 ZBTB40 TAS2R43 SLC45A1 FAM13A NGDN PROC TTC19 FBXL16 UGT2B11 FCRL5 HDHD5 ABCF2 LILRB5 GLCCI1 DCLRE1A IGLL1 WDR45 GMEB2 ELOA2 TMEM132C ZNF862 KCTD7 ATP6V0A1 SLC25A5 VPS28 PLCE1 GTPBP1 SPTY2D1 NUP155 PSORS1C1 GPKOW NIN CHRNA3 PCDH9 RNF213 GABRA2 DUSP8 ZNF385A PAPSS1 HOMEZ CHIC2 TIMD4 RSF1 ARHGEF4 GAK PPP5C ALDH1L2 RHOB ARFGAP3 ZNF845 NELFCD ESYT2 EVL SMG8 ZNF470 DDI2 CCDC93 STK11 ZNF783 PRAMEF4 RGS9 DAAM1 ARHGEF1 LOXL2 ANKRD34A FBXW4 IQCF6 TSPY1 ARHGAP22 PCDHA11 CSNK1D SRP19 DPM1 SLC12A8 BCR JMJD1C GCSH BTAF1 GOLGB1 WLS VCX3B CYSLTR2 CACNA1B PDZD8 ZSWIM8 USP6 FRMD3 NPIPB6 ZNF550 RAD21L1 ZKSCAN1 PPIP5K1 PLCB1 SYCP1 BCL7B GYPA TUBB4B TOPBP1 PRAMEF17 MDGA2 HELZ2 FYB1 ZSWIM2 RIOK1 NEK4 COL1A2 DLG1 FES MTFR1 ATF6 BMP8B SLC34A2 OR11H12 OTOGL OR2T12 PDE4D KCP SH2D4A CDH17 CKM DOCK4 OSBPL10 CRACR2A KMT2C YIF1B AKAP19 ATN1 ADGRF3 ODAD2 PCGF1 AGAP5 MYRF NIPBL CFAP45 MIA2 SLC2A9 CPNE8 TMTC4 PPL NUDT16L1 PCDHGA1 ZNF737 ZBED5 MTHFD1 SH2D3C TACC1 TRIM66 FAM161A NR2E1 CEP192 MUC16 SPATA2 AMPD3 LIG3 NLRP7 ZFP3 MTRR KDM6B HCFC1 FAM47C ANO5 CSNK1A1 MDH1B STK36 UROC1 LRTM3 STC2 FHIP2A ETS2 MELK AQP7 CLK2 CSH2 IPMK EMP1 PRSS48 PLXNA3 IFT88 TAF1 MCPH1 KRT18 GOLGA6C CTNNAL1 ASTN2 UBR1 MAP3K11 VSTM4 IQCN CSMD3 SLC35G6 PCDHB14 KCNH2 CLEC18A HSPG2 TBC1D31 KRTAP5-7 ANK1 PAPPA2 DYNLT2B KIAA1549L HERC4 ZNF79 MBD2 OR8K1 MPO NXNL1 DNAAF5 SLAMF1 CCDC88C HOXC13 GP5 COL18A1 TARDBP GPATCH3 RCCD1 E2F5 OR5D16 SLC30A9 JMJD8 KIF20B FASN XIRP2 ZBTB33 TCF25 TECTA CDK13 UBR5 DPEP2 BACE2 CFAP74 FRMD1 SPANXN3 ZNF251 TEX11 TAS2R30 NFASC ADORA3 NFKBIZ AXIN2 CES1 KIAA0319L DPH1 ARHGAP12 TOGARAM2 IL17RB CD3G ZNF713 PRKAG2 GPR63 MAST2 WIPF1 PCDHB4 NPIPB15 MTUS2 NSD2 FOXC2 CCR2 EYS LRRD1 EPS8L1 WDR11 ELAPOR2 TTC39A TCEAL8 HVCN1 TRNP1 MYH7 AMY2B EML2 AFG3L2 NLRP11 ZNF316 ENTREP1 HDAC4 CHST12 PANK1 PAFAH1B2 BRPF1 PABPC1 DENND4B MYCBP2 TPSAB1 KRTAP10-6 SLC6A1 B3GNT3 LDB3 NUDT17 TRPC3 DSG2 PRSS56 TRPM6 ARHGAP28 CNTNAP3B VGLL2 ZNF37A ANGPTL6 ATAD3A SPATA31A6 UGT3A1 CBLIF NOMO2 SCTR SPDYE6 LARGE2 POGLUT3 SLC25A41 EML3 BLOC1S4 ECT2L SPSB4 SLC30A4 FKBP5 PPP1R42 UNC45B D2HGDH NPIPB9 PFKL CELF4 UCN3 PKNOX2 LRRC66 POU5F1B ATP7B LIG4 CCDC144A MAF TAB2 HLF NHLRC3 SNX5 PAOX SLC39A9 TENM2 CEP170 NAPEPLD SPATA31C1 MYPN MUC20 NOTCH1 EGFL6 DEFA4 IER5L IFT140 RCC1 PCDH8 TUBA3E GJD4 ZNF236 MCM5 OBSCN ERBB3 SEC63 TOP3B GID8 PARP1 MGAM C2orf15 BEGAIN KBTBD11 NCAPD2 SH2D6 MAML3 KCNV2 SOX10 MS4A3 POLD3 ARHGEF2 TRIB1 TUBA1B CPOX WDFY4 XPO4 CFAP36 MRPS25 ARMC5 CD37 APOL2 ATG2A LTV1 MAP7 MASP1 COX15 ZBTB10 KYNU PRDM16 ZNF837 EIF3E STAG3 NCCRP1 FAT3 BOD1L1 MTMR14 ADCY10 H2AC21 MEGF8 TENM4 CAB39L ALDH3B2 PON3 KRTAP10-2 MANEAL GOLGA6B PPP1R3F ABHD17A CDC42BPB ADAMTS16 GALNT13 STK35 RSKR CAVIN1 NAGK MSTO1 SGO1 MYH4 CHD8 PPIF UROD RAB13 TRABD2B CPSF3 OR5P3 EZH2 SPATA31D1 MAP3K19 CXCR1 WDR76 KRTAP9-4 A2M GRAMD4 TPO OR2L2 ALDH3B1 SH3PXD2B FBXO42 DIP2B RGPD4 POTEJ CADPS2 HEY2 SVIL RLF RSPH14 MICAL2 DROSHA SLIT2 EPB41L4B SLC38A10 SRCIN1 WDFY3 CEP170B TNRC18 FAM120B BCL6B FMNL3 RTTN OPCML NGEF PPM1M GOSR2 PLK4 KDM2A CEP350 TAB1 SLC12A4 SKIDA1 E2F2 SLC6A5 SFPQ ID4 GTF2IRD2 TRIM56 ACAD8 NFXL1 GRIK2 NPTX2 IFNA4 IL18R1 POTEM SULT4A1 SYTL4 CLDN20 FSHR ZNF780A PSMA4 TKTL2 TNK2 PLCD1 BPTF OR13H1 SOX21 MLXIPL SMARCA5 PITRM1 ZNF75A HMX3 HAGH ZNF281 ABLIM2 LRRCC1 ERFL SOX8 EEF2KMT SLC36A2 GOLGA8B TUBB8 CEP85L KRTAP3-3 QRSL1 STAU1 AFG2A SLC28A3 APOB PWWP2A PRKDC LOC102724197 BICRA KDM4E MUC12 SIDT1 NEK10 KRT8 SON CDC42BPG TNC ASB5 IGSF23 WARS1 SMG1 CLCA1 CTNS MCF2 DAPK1 OR5H14 SLC7A10 PAX3 ACKR4 DPY19L3 PDE11A FLVCR2 NHSL2 TBC1D30 UFSP2 TRABD2A NUP98 TCL1A SPART PRAMEF20 BRSK1 PTGS1 CDKL5 MECOM TBC1D3B SGMS1 RGMB ZNF250 FOLR1 SLC1A3 VSTM2L PCDHA8 PCDHGA3 ALAS2 ZNF563 PLXNA4 BSN GOLGA8A UHRF1 CT45A7 GOLGA8M CCDC74A CAPSL R3HCC1 SBF1 ZNG1B TRIM64B ZFAND4 SNX25 ENTHD1 KANK1 AMOT NRG1 MED1 HERC1 ANK3 OR52R1 KIF27 LAMB3 BLTP3B UBAP2 PRRC2B MAPK8IP3 ACTR3C ZNF320 MEPCE ACTN3 ZXDB MCF2L TOP2B MYOCD XPNPEP3 SYT13 PLB1 ZNF585A LZIC NCAPG2 MLH3 FUZ LAMP1 ANKS1B ZNF140 DGLUCY TM2D3 CNTRL NEBL GPR19 TICRR DACT1 KIAA0408 ZFAT LMBRD1 TMEM121B SLC2A3 AUTS2 FKRP SMCHD1 KIAA2013 ANKIB1 PF4 RANBP6 NAV1 DTX2 PCDH12 NUP50 TRIM9 TMEM108 IL16 NR4A3 CAPRIN2 TLR5 TAC3 FRY PRSS21 LPAR4 HSD17B3 STXBP5L TCAF1 OR56A5 ARAP1 DSG3 CTCFL ANKRD12 TRIM73 ROBO1 SPIB SKOR1 GOLGA8K SLC6A3 RBMXL1 RIPOR2 HECTD4 MAGED1 MCTP1 RCC1L ING5 POLQ SP100 DCBLD1

Column: pgen.1009302.s011.xlsx-S2b-Gene_refGene
Caption: the 95% confidence intervals. The source data for this figure is in S1 and **S2**  The somatic base substitutions in the whole genome sequenced single skin cell clonal lineages.a) The fraction of all SNVs prior to filtering that correspond to each allele frequency bin. SNVs that corresponded to allele frequencies between 45% and 55% or above 90% were considered clonal. b) The exonic somatic base substitutions in the samples. c) The mutation spectra in the samples. The reverse complements are considered in the mutation spectra analyses.(XLSX)  Click here for additional data file
Genes (827): ETV3L R3HDML PTBP2 SHB SCFD2 DRD3 PDE11A MUC2 TTLL4 FILIP1 TOP2A GLIS1 AQP2 PRR14L HCN2 RNF17 SUSD1 FAM120C SMU1 NBEAL1 XIRP1 KLHDC10 FIBCD1 SPAG4 LAMC1 MYH15 USP35 BGN TRIM41 SLC23A2 DHDDS PBRM1 CLEC17A TNFSF14 CRACDL DBN1 LRTM3 UGGT1 GALNT11 EPM2AIP1 NAV1 EMC8 ZNF569 TBC1D17 AKAP9 ILDR1 GSTO1 BUB1B ZNF281 FCGRT FILIP1L EMC1 F11 STAT1 SHC2 CDK16 BNC2 GALNT5 PLD5 RAB3GAP2 MARCHF4 EXT1 SCN9A WDR1 ITSN2 ADSS2 EPB41L5 DOCK6 USP6NL NGB PSG11 TFAP2C GREB1 RASIP1 DUOXA1 DOCK3 CASKIN1 ZFAT MXRA5 ZNF469 CHRNG NPHP4 MYBPC3 MACROH2A2 ANKZF1 MMRN1 SCRIB MYCBP2 AMPD3 HCFC1 CACHD1 RYR1 FAT2 RBBP8 CARD14 TTC28 SLC20A2 XRCC6 ABCA12 RBP3 GRINA ERICH3 ZNF837 INPP5D SLFN5 COL6A5 IGFN1 NCCRP1 CNTN1 THSD4 COL4A1 DUSP16 GOLGB1 FAM24A CPSF1 MTHFD1 SEC14L6 PLIN5 DHX9 SLIT1 CD163L1 PALLD ABI3BP MYH7 SNX25 TECPR2 GRIN2A EMCN KCNB1 FARP2 TRMT5 SEPHS2 SEMA6B BEND7 PTPRZ1 NOC4L ZNF326 LPAR3 RARG DDX21 ZNF804B ZFPM2 ABCA2 CDC42BPG HECW1 SOX5 SPTY2D1 GHR KCNA2 LZTS1 FAT1 LRRC23 B4GALT1 PLPP5 CFAP47 PTCHD3 BAHCC1 XAF1 NCF1 XKR5 BDP1 CSDE1 POLR2A C4orf54 PASD1 MYO3B TRANK1 TLR10 SLC22A1 FOXA1 PWWP3A HAPLN3 OR5D14 OR5H14 ACAA1 NXPH1 NPC1L1 FAAP24 PADI4 CREBRF CAD MYOM2 SLC27A3 RAB1B ASCC3 MAGI3 ANKS1A AP4B1 ELK1 SOWAHB SEC14L3 SIPA1 CD44 CRIPTO3 SLC4A4 CARD11 VXN NRXN3 KPNA3 TUG1 CNR1 FER1L5 BRWD3 GFM1 DNAH7 TCAIM TTC3 PCARE GLDC KATNAL2 TTC12 SGO2 KHK CD1B RAPGEF2 DYSF ZNF598 TGM1 PLSCR1 PRR23A MTCL2 FGD3 CCDC88B DYNC2H1 OR1J1 PDCD11 NDUFA6 TMEM245 ANKRD13B XPOT SERPINF2 PNPLA7 SYNPO RASGRP3 CDH9 SLC5A5 FER1L6 OR2M2 P3H1 PTPRN2 ITIH6 FLNB FBN3 PCDHB16 INSRR MTNR1B FAM111A ZNF572 ZNFX1 CRACD POP1 ATP13A5 TMEM259 GAMT VPS13B RFPL3 AMIGO2 STXBP5L EPB41L3 BAG3 ALOX15B TSG101 USP33 MAGEA10 UTP20 SYCP2 POLE PIK3CG LYVE1 BTBD10 ITGB4 ZC3H6 WWP1 KAT6B GRM1 ZNF212 ATF7IP2 TCP1 PCNX3 MUC16 UBE2E2 PRM2 TLR5 CCDC3 MYO1F WASHC3 PLEKHG3 ANKRD18B USHBP1 SPINK14 POMC TREH FTCD LRP2 FOXR2 MUC4 CCER1 NUTF2 NFX1 MKLN1 FAT3 CTR9 KRT76 DDI2 DRC12 ATG16L1 UNKL MS4A4A IL17RA DISP2 HOXC4 GPR61 FLT1 SCML1 PLEK2 PLIN4 SNCG OR1B1 SLC29A2 MYH14 FCGBP HIVEP1 WDR24 ZRANB3 CHD5 REDIC1 TUBGCP6 ZNF75A GPR68 PLEKHM2 CABIN1 CADPS ANKRD31 PCLO ST7L SLC6A11 SRRM2 FAM117B OTUD4 FLCN POLQ ENC1 KIF19 TRPM6 PHF2 CDX1 CHODL SETD1B LHCGR UBA7 ZNF492 ITPR1 MYO5B KMT2D PHKA2 MYO18B RNF169 CCDC125 PDZRN4 PRKCG WNK1 GLRA3 TENM2 HEMGN SEPHS1 GREB1L SERINC2 RIPK1 POU2F1 GTF2IRD2 UBXN11 ATP9A ARHGAP39 UBE2D1 LAD1 WDR59 HUWE1 IQANK1 KCNT1 CLPB C9orf152 WDR38 BRWD1 TNRC18 ZNF585A CMYA5 CYP4F11 WDHD1 ZNF785 BCAR1 SLX4 REC114 DCHS2 AXIN2 AAMDC PLEKHG7 KASH5 TPO MYO18A ANKRD55 SOX3 ACAN TAAR6 GJA10 SLC5A3 NPHP3 APBA2 NCKAP1L MAP3K8 MARF1 MS4A3 TTN RAI1 EPPK1 HTR2C VAC14 NOL6 NIM1K STAU1 IKBKE ARMC6 ARMC9 TBCD PRKAR2B GCNT3 OR8K1 OR6X1 STON2 MLLT10 STK32C AQP4 BACH2 CD2BP2 EOMES OR2K2 CDCP1 UNC13A ZNF606 MELTF HORMAD1 EIF4EBP3 HRC DIDO1 PGGHG CCDC39 KRT6C TET3 CSF2RB GARIN5B CD80 TUFT1 PAG1 ZCCHC4 ANO4 RPL10 CCDC144A USP28 SRRM3 HDAC5 MEX3B GFRA1 ARHGAP25 ARID1B RYR2 SYK CCDC134 DDX10 MPZL2 EPHB1 SYTL2 ARRDC4 MAML3 SMOX PPP2R2C MDN1 DSG2 DLG3 ABCC11 MCM3 GHSR PTPN13 PLEKHA7 JCAD KDM4E NKIRAS1 AGAP5 FBXL14 GSPT2 NPLOC4 UBA1 PIP5K1C RC3H1 GFRA2 NHSL1 PHF20 SLC13A3 ADAMTS8 ATAD2 HMCES OTOGL ZBTB2 FCMR PPP2R2B ATP10A XRCC5 KDM3B ZP3 GOLGA2 ECSIT PITX2 NCOR2 SERPINA4 HHATL ZFPM1 DENND2D VPS53 NANOS2 AKIRIN1 VAT1L IQSEC2 FECH EMILIN2 CASKIN2 SLC22A10 RPL38 LIF PLCH2 DLGAP3 C13orf42 LOC400499 BBS9 ALK SLFN13 L1TD1 TCF3 RTL1 GJC1 GON4L CDH12 EFHB CELA1 EDAR SPTBN2 DUOX1 PCDHGA5 SLC25A43 HEPACAM2 OXCT2 PAAF1 DNAH17 RD3L VPS13D PYCARD ZNF646 SYCE2 NF1 KRT33B CRYBG2 CPT2 OR5D16 FREM3 ANKRD37 TTC14 KHSRP TXNRD2 DDX46 MMP3 TENT5A RCAN1 OR11G2 CDKL2 VWA1 SPOCK3 SLC39A10 HNRNPH1 NELL2 PTPRT SERPINA9 ZNF691 CLMN PANK1 TANC1 DHDH LCK TRO RTL3 AACS SLC8A2 ITPRID2 PLA2R1 PIAS1 SOS2 SLC22A17 POFUT3 SLC52A3 SLC36A4 CFAP221 KANSL1L ZNF285 TMTC1 EXD1 RUNX2 MPL USP48 NOL7 IFRD2 KALRN SENP3 PRKACB SEMA7A CATSPERB ZNF638 MICAL2 UBR3 COX18 XIRP2 C14orf39 ZNF479 POM121C NOX5 OR6K3 ENPP7 ZNF451 HOXD1 POGK MAP3K19 BCR CHMP4B ABR TRIM3 KLHL14 POF1B VILL ZNF407 ZDBF2 CFAP74 DPP3 MBD5 CAMSAP3 USP6 PFKFB2 MINPP1 RNMT FBXL4 RGS8 TCERG1L OBSL1 ARHGAP30 MYLK3 BNIP2 WDR35 TRPM1 NR5A2 POLDIP2 MBOAT1 SPTBN5 KCNH7 NECAB2 GEN1 PRR30 MCC RP1 ACAP1 ARFGEF2 OR2L3 RNF7 KRT83 PPFIA1 NUP93 PCDH20 LRRC66 ALG12 DDX18 CUL4A ZNF223 FAM227A SLC30A1 SEMA3D SRD5A1 IPO5 WDR81 SLC20A1 SPEN KIF26A CAPZA2 PAK5 TRIP11 HECTD4 FLII FIGNL2 CYP2D6 PDE1B OR5M1 DUOXA2 GPR19 TGM4 QNG1 SSC5D PCDHB14 PEAK1 DDX25 SELENON USP4 BMPR1A PTPRQ ZBTB47 C1orf116 PDYN MYO5A SLC7A10 ABHD1 PPP1R9A SELE AFG3L2 DEF6 TLK1 UTP18 KRT86 RASSF5 CEP57 SACK1C AGAP2 XYLB MRPL45 PAN3 KCNK6 TICRR VLDLR PATE4 TET2 NR1D2 VPS35 TTLL6 SEMA4C MGST1 ITGA11 TNS2 DCTN1 SIRT7 PFAS DSC2 MEGF11 CMIP FCSK LMAN2L ZNF641 USH2A CSMD2 ASXL3 MTM1 TCEAL3 USP32 AP3B1 UBR4 ZNF804A AGL VCAN C17orf113 PLXND1 NMNAT3 FMO5 CCBE1 AGBL4 PCDHB6 TPST1 ARHGEF12 OAS3 TRIM66 DPP4 SLC35F1 MS4A10 TRPM7 DNAH8 ACTN1 BOLL TMEM131L CNTN5 NUMB UNC80 DNHD1 BAZ2B ADD3 CGNL1 FBLN2 TRIM56 PARP15 SWI5 DCLRE1B MECP2 PCDH11X PLEK FRMPD3 CETN2 FSIP2 AKAP11 CFAP65 SLC2A14 PON3 KRT37 CDH6 ABCA6 UBE4B ACTRT2 SUN1 FUBP3 CBLL2 SLITRK1 ST8SIA6 ACADM RNF167 CSMD1 SYCP3 PCF11 PRR12 TSGA10IP EEF1D MAST2 MGAT4D LENG9 MATN2 ICE2 MICAL3 CLDND1 HTN3 SLC13A5 FOXL2 PRICKLE2
